Gene lists read by software from the paper's tables and supplementary files (Rummagene). Names were converted to human gene symbols, whatever the organism studied; row order is not kept.

Genes (5): ACOX2 FAM107A LRRC4C MTSS1 XYLT2
Column: 10194_2024_Article_1850.nxml-Table_4-Gene

Genes (21): ACE BDNF CAT CDCA3 COMT CYBA CYP1A2 DBH DRD2 DRD4 ESR1 GNB3 GSTP1 MTHFR OPRM1 P3H3 RAMP1 SLC6A3 SLC6A4 SYNE1 TPH2
Column: 10194_2024_1850_MOESM2_ESM.xlsx-工作表1-Gene

Paper: PMC11391721
